Paper: PMC11894511
Gene lists read by software from the paper's tables and supplementary files (Rummagene). Names were converted to human gene symbols, whatever the organism studied; row order is not kept.

Column: ol-29-04-14929.nxml-Table_IV-Gene_mutation
Genes (12): BRAF, JAK2, MET, NFASC, NOTCH1, POLE, PTEN, RB1, RET, STK11, TNF, TP53
